Source: Rummagene, which extracts columns of genes from supplementary tables. Genes are given as human symbols even where the study used another organism, and not in the table's order.

Genes (42): TPGS2, USP28, TXNDC15, RTL8C, KHDRBS3, IFFO2, HACD3, SAR1A, TKT, CEP85, FAM162A, CIP2A, POLA2, TAPBP, GLG1, DHCR24, C1orf198, MGAT1, ATP5F1A, MYH9, SNTB2, ATP11C, UNC45A, LRRC28, TRIM59, SSH1, HGH1, ARHGEF10, UBA1, SPICE1, ATL3, WFS1, STRADA, DPAGT1, RCN2, DDX54, CYB561A3, RSU1, GEMIN8, ATOX1, JMJD8, ARLN
Column: NIHMS2170782-supplement-1.pdf-4-Gene

Genes (48): DBNDD1, ATG16L2, GFOD2, NBL1, FMNL3, CHST14, NAGA, TMEM50B, VPS26B, RHOBTB1, CACYBP, CALU, DHFR, NDRG3, TMEM109, TACC2, CARHSP1, SIDT2, MLEC, FUS, PARP1, NNMT, TSPAN15, DNM1, PGP, PCTP, FAM53B, ASB13, SLC45A4, NDE1, ST3GAL2, CDK1, TRADD, MGAT5, CD109, GCLM, VANGL1, SLC6A6, SPARC, CKAP4, IFT122, SDC1, CASP2, DTX4, PTGFR, ZNF362, EFNA5, GSTM4
Column: NIHMS2170782-supplement-1.pdf-5-MYCBP

Genes (42): ARRB1, RASSF4, PRMT2IP, SNX10, MCM2, VAV3, SEMA5A, PC, ALDOC, SUFU, CRISPLD2, SLC43A2, SLC1A4, CAMK2G, ZNF703, CACNB3, PLXDC2, AGT, STOM, IL34, PAQR8, PLEKHO2, STMN1, FGFR3, SH3PXD2B, IL1R1, THEM6, IFIT1, CNP, YPEL2, GPX8, RRM2, IGFBP7, BRI3BP, CLDN2, AGAP1, MKI67, SLC51A, MELTF, CALR, HADH, SNN
Column: NIHMS2170782-supplement-1.pdf-6-PTGFRN

Paper: PMC13222652
